Paper: PMC11935640
Source: Rummagene, which extracts columns of genes from supplementary tables. Genes are given as human symbols even where the study used another organism, and not in the table's order.

Column: supplemental_table_3.xlsx-day12-Unnamed_2
Genes (59): ATP6V0C B2M BCL2L15 CALM1 COTL1 COXFA4 DYNLL1 EEF1A1 FTH1 FXYD4 GNG5 IFI6 MGP MT-ATP6 MT-ATP8 MT-CO1 MT-CO2 MT-CO3 MT-CYB MT-ND1 MT-ND2 MT-ND3 MT-ND4 MT-ND4L MT-ND5 MT-ND6 PABPC1 PFN1 PRELID3B RPL10 RPL11 RPL18 RPL19 RPL21 RPL22 RPL24 RPL26 RPL28 RPL30 RPL31 RPL32 RPL35 RPL36A RPL36AL RPL37 RPL5 RPLP1 RPS11 RPS13 RPS17 RPS18 RPS21 RPS23 RPS28 RPS3A RPS6 TPT1 TXN UBA52

Column: supplemental_table_3.xlsx-day14-uniprot_gn_symbol
Genes (64): ACTB ACTG1 AKR1B1 ATP5MC3 ATP6V0C CALM1 CALR CYCS EEF1A1 FADS1 FADS2 FTH1 FXYD4 KRT18 KRT8 MGST1 MT-ATP6 MT-ATP8 MT-CO1 MT-CO2 MT-CO3 MT-CYB MT-ND1 MT-ND2 MT-ND3 MT-ND4 MT-ND4L MT-ND5 MT-ND6 NHERF1 OST4 PRELID3B PTGS2 PTMA RPL11 RPL19 RPL26 RPL28 RPL30 RPL31 RPL32 RPL35 RPL35A RPL36 RPL36A RPL37 RPLP0 RPLP1 RPS11 RPS17 RPS18 RPS2 RPS20 RPS21 RPS27A RPS28 RPS6 RPS8 RPSA S100A14 SLC10A1 TPT1 TXN UBB

Column: supplemental_table_3.xlsx-day15-uniprot_gn_symbol
Genes (68): ACTB ACTG1 AKR1B1 ATOX1 ATP6V0C CFL1 CYCS DYNLL1 EEF1A1 FAU FTH1 FXYD4 HSPE1 KRT18 KRT8 MGST1 MT-ATP6 MT-ATP8 MT-CO1 MT-CO2 MT-CO3 MT-CYB MT-ND1 MT-ND2 MT-ND3 MT-ND4 MT-ND4L MT-ND6 NHERF1 PRDX5 PRELID3B PTMA RAB5IF RPL11 RPL18 RPL19 RPL24 RPL26 RPL28 RPL29 RPL30 RPL31 RPL32 RPL35 RPL35A RPL36 RPL37 RPL8 RPLP0 RPLP1 RPS11 RPS14 RPS17 RPS18 RPS2 RPS20 RPS21 RPS23 RPS28 RPS3 RPS6 RPS8 RPS9 S100A14 S100A16 TPT1 TXN UBB

Column: supplemental_table_3.xlsx-day16-uniprot_gn_symbol
Genes (63): ACTB ACTG1 AKR1B1 ATP5MC3 ATP6V0C B2M CALM1 CALR CD24 CFL1 COXFA4 EEF1A1 FABP5 FTH1 GNG5 HSPB1 KRT8 MT-ATP6 MT-ATP8 MT-CO1 MT-CO2 MT-CO3 MT-CYB MT-ND1 MT-ND2 MT-ND3 MT-ND4 MT-ND4L MT-ND5 MT-ND6 OST4 PABPC1 PFN1 PRELID3B PTMA RPL11 RPL19 RPL26 RPL28 RPL30 RPL31 RPL32 RPL35 RPL35A RPL36 RPL37 RPLP0 RPLP1 RPS11 RPS17 RPS18 RPS2 RPS20 RPS27A RPS28 RPS6 RPS8 RPSA S100A14 SELENOP TPT1 TXN UBB

Column: supplemental_table_3.xlsx-day17-uniprot_gn_symbol
Genes (65): ACTB ACTG1 AKR1B1 ATOX1 ATP6V0C B2M CD24 CFL1 COXFA4 CST3 EEF1A1 FABP5 FAU FTH1 GNG5 HSPB1 KRT8 MT-ATP6 MT-ATP8 MT-CO1 MT-CO2 MT-CO3 MT-CYB MT-ND1 MT-ND2 MT-ND3 MT-ND4 MT-ND4L MT-ND6 OST4 PABPC1 PFN1 PRELID3B PTMA PTTG1IP RBP4 RPL18 RPL19 RPL24 RPL26 RPL28 RPL29 RPL30 RPL31 RPL32 RPL35 RPL35A RPL36 RPL37 RPL8 RPLP0 RPLP1 RPS11 RPS14 RPS17 RPS18 RPS2 RPS21 RPS28 RPS8 S100A14 S100A16 TPT1 UBA52 UBB

Column: supplemental_table_3.xlsx-day19-uniprot_gn_symbol
Genes (57): ACTB ACTG1 AHSG AKR1B1 ATP6V0C B2M CD24 CFL1 CST3 EEF1A1 FABP5 FAU FTH1 MT-ATP6 MT-ATP8 MT-CO1 MT-CO2 MT-CO3 MT-CYB MT-ND1 MT-ND4 OST4 PFN1 PRELID3B PTTG1IP RBP4 RPL11 RPL18 RPL19 RPL24 RPL26 RPL28 RPL29 RPL30 RPL31 RPL32 RPL35 RPL35A RPL36 RPL37 RPL8 RPLP0 RPLP1 RPS10 RPS11 RPS14 RPS17 RPS18 RPS2 RPS20 RPS21 RPS27A RPS28 RPS8 S100A14 TPT1 UBB

Column: supplemental_table_3.xlsx-day20-uniprot_gn_symbol
Genes (64): ACTB ACTG1 AHSG AKR1B1 ATP6V0C B2M CALR CD24 CFL1 COL1A1 COL3A1 CST3 EEF1A1 FABP5 FTH1 GNG5 MT-ATP6 MT-ATP8 MT-CO1 MT-CO2 MT-CO3 MT-CYB MT-ND1 MT-ND2 MT-ND3 MT-ND4 MT-ND4L MT-ND5 MT-ND6 NPC2 OST4 PRELID3B PTMA RBP4 RPL11 RPL19 RPL26 RPL28 RPL30 RPL31 RPL32 RPL35 RPL35A RPL36 RPL37 RPL8 RPLP0 RPLP1 RPS10 RPS11 RPS14 RPS17 RPS18 RPS2 RPS21 RPS27A RPS28 RPS6 RPS8 SERPINA1 SPARC TPT1 UBA52 UBB

Column: supplemental_table_3.xlsx-day21-uniprot_gn_symbol
Genes (71): ACTG1 AHSG APOA2 ATP5MC2 ATP6V0C BANF1 CFL1 COL1A1 COL3A1 DYNLL1 EEF1A1 FAU FTH1 GNG5 HSPB1 MDK MT-ATP6 MT-ATP8 MT-CO1 MT-CO2 MT-CO3 MT-CYB MT-ND1 MT-ND2 MT-ND3 MT-ND4 MT-ND4L MT2A OST4 PRELID3B PTMA RBP4 RPL10 RPL11 RPL18 RPL19 RPL24 RPL28 RPL29 RPL3 RPL30 RPL31 RPL32 RPL35 RPL35A RPL36 RPL37 RPL7A RPL8 RPLP0 RPLP1 RPS10 RPS11 RPS14 RPS17 RPS18 RPS2 RPS20 RPS21 RPS23 RPS27A RPS28 RPS3 RPS6 RPS8 RPS9 RPSA SERPINA1 SPARC TPT1 UBB
